Paper: PMC5853944
Source: Rummagene, which extracts columns of genes from supplementary tables. Genes are given as human symbols even where the study used another organism, and not in the table's order.

Column: jix470_suppl_supplementary_table_s3.docx-0-Gene_Symbol
Caption: studies were included. A list of genes included in each set is provided in **Supplementary Table 3**  Click here for additional data file
Genes (487): AAAS, ACOT7, ACTC1, ACTG1, ADIPOR1, ADPRHL1, AHCTF1, AHSP, AIFM3, AKAP17A, ALCAM, ALDH2, ANKRD28, ANKRD30A, ANKRD6, APOBEC3G, ARAP1, ARCN1, ARHGAP23, ARHGAP27, ARID3C, ARIH2, ARK2C, ARL16, ARL9, ARSK, ASB9, ASPA, ASPNAT, ATAD3A, ATAT1, ATIC, ATP6V0C, B4GALNT4, BAALC, BBS10, BCKDK, BOLA3, BRD3, BTN3A1, BTRC, BUD31, C11orf87, C17orf67, C1D, C4orf33, CARD11, CARM1, CCDC121, CCDC144A, CCDC158, CCDC59, CCDC81, CCL8, CCND1, CCNT1, CCR5, CD163L1, CD4, CD8B, CDC40, CDC42EP3, CDIN1, CDK19, CENPM, CETN3, CFAP276, CHADL, CHRFAM7A, CHRNA10, CHST15, CIMIP1, CKMT1A, CLDND1, COG1, COG2, COG3, COG4, COL14A1, COPB2, COQ2, CORO6, COX6B1, COX7A2, CPEB4, CRB3, CRNKL1, CRTAC1, CRTC2, CS, CSNK1G2, CST8, CTDP1, CTR9, CXCR4, CYCS, CYTH3, DCUN1D5, DDX19B, DDX60L, DEFB131A, DHRS7C, DIPK2A, DMPK, DRC8, DSG4, DTNBP1, E2F5, E4F1, EEF1A1, EFEMP1, EGLN3, EIF2A, EIF4A3, EIF4G2, EMB, ENKD1, ENO2, ENPP3, EP300, EQTN, ERCC5, ETF1, ETFB, ETV6, EXOC3L4, EXT1, F13A1, FAM24A, FAS, FBH1, FBL, FBXL19, FLACC1, FOXP2, GABRA2, GABRG3, GAL, GARIN6, GCM2, GINS4, GLRX5, GMEB2, GNB2, GPR21, GRHL3, GSC, GSTM4, GSX2, GTF2E2, H3C11, HAMP, HCFC1, HDAC2, HDAC7, HDGFL1, HERPUD1, HES1, HIBCH, HIP1R, HMBS, HMGCS1, HNRNPC, HNRNPR, HOMEZ, HPF1, HPGD, HSPD1, HYI, IFFO2, IFT20, IFT38, IGFN1, IK, INVS, ISY1, ITGA4, ITLN1, JADE1, KBTBD12, KCNH3, KDELR2, KDM4C, KEAP1, KERA, KIN, KLF12, KLRF1, KRABD5, KRAS, KRT40, KRTAP19-2, LAMTOR5, LARP6, LARS1, LAT2, LCE1C, LDHAL6B, LENG9, LETM1, LGALS9, LILRA1, LILRA3, LLPH, LMNTD2, LRP11, LRRC30, LRRC47, LRRC8E, LYSMD2, MAGIX, MANBA, MCM3AP, MED1, MED10, MED11, MED14, MED15, MED16, MED17, MED18, MED19, MED20, MED21, MED22, MED23, MED24, MED25, MED26, MED27, MED28, MED29, MED30, MED31, MED4, MED6, MED7, MED8, MED9, MEF2C, MEGF10, MGA, MGAT1, MGLL, MLXIPL, MMADHC, MORC1, MS4A8, MTCL1, MTF1, MTREX, MTX2, MYH10, MYL1, MZT1, NAPSA, NCAPG, NCAPH2, NDUFA10, NDUFA6, NFE2L1, NHSL1, NIPA2, NIPSNAP3A, NLRX1, NOA1, NOL4, NPAS3, NSD2, NT5C3B, NUDT2, NUMA1, NUP107, NUP133, NUP153, NUP155, NUP160, NUP188, NUP205, NUP214, NUP35, NUP37, NUP42, NUP43, NUP50, NUP54, NUP58, NUP62, NUP85, NUP88, NUP93, NUP98, NUTF2, NXF1, OCM2, OPN1SW, OR10G2, OR10J1, OR10K2, OR11H6, OR13C2, OR1K1, OR2A5, OR2AT4, OR2D2, OR2F1, OR2W1, OR4P4, OR52L1, OSBPL6, OSMR, OTUD1, OXT, PAIP1, PARVB, PAX2, PCDH11X, PCDHA3, PDZD9, PFKP, PGBDF, PGGT1B, PHF2, PIGL, PKNOX2, PLRG1, PM20D2, PNISR, PNMA3, POLR2A, POLR2C, POLR2E, POLR2F, POLR2G, POLR2H, POLR2I, POLR2J, POLR2L, POLR3F, POP1, PPA1, PPP1R18, PRPF18, PRPF4, PRPF6, PRPS1, PRR19, PRRC2B, PSMA3, PSMA7, PSMB6, PSMC4, PSMD1, PTS, RAB19, RAB28, RAB33B, RAC1, RAD9B, RAE1, RANBP2, RAP1B, RBM44, RBMX2, RCE1, RELA, REN, RFPL3, RFPL4A, RGMA, RGP1, RGPD3, RGPD4, RGS9BP, RHOB, RICTOR, RIMS2, RMP64, RNF38, RNF5, RNPS1, RPAP3, RPL12, RPL26L1, RPL27A, RPL28, RPS10, RUVBL1, S100A1, SAMD13, SAMM50, SAXO2, SCARB1, SCFD1, SCUBE1, SDR39U1, SEC13, SEC61B, SEH1L, SERTM1, SF3A1, SF3A2, SFR1, SGSM2, SLC22A14, SLC2A14, SLC30A7, SLC35B2, SLC38A6, SLC7A6OS, SLC9A7, SLCO1B1, SNRPA, SNRPA1, SPAG1, SPAG6, SPARC, SPATA16, SPATA3, SPATA31G1, SPMIP8, SPP2, SPTSSA, SRI, SRP14, SRSF2, STK39, STX5, SUPV3L1, SYNCRIP, SYT8, TASL, TBC1D28, TBL2, TBPL2, TCF21, TCFL5, TDRD10, TFIP11, THOC2, THRAP3, TLCD3A, TLR1, TM9SF3, TMED8, TMEM128, TMPRSS2, TMPRSS7, TNPO3, TOM1L2, TPR, TPST2, TRMT10B, TSC22D2, TTPA, TXNL4A, U2SURP, UBALD2, UEVLD, UHRF1, UMPS, UPF3B, UQCR10, VCX2, VPS9D1, VSTM2L, VWDE, WASHC3, WBP2, WNK1, WNT10A, XAB2, XKR4, YDJC, ZBTB43, ZC3H12A, ZC3H7B, ZCCHC10, ZMAT2, ZNF181, ZNF24, ZNF324B, ZNF367, ZNF519, ZNF576, ZNF669, ZNF688
